Gene lists read by software from the paper's tables and supplementary files (Rummagene). Names were converted to human gene symbols, whatever the organism studied; row order is not kept.

Genes (42): CXCL5, CCL8, CCL11, CXCL1, CCL13, CCL19, CXCL6, CXCL9, CCL1, CCL26, CXCL3, CCL22, CCL20, PF4, XCL2, CCL18, CXCL11, CCL28, CCL14, CCL23, CCL5, CCL2, CCL17, CXCL2, CX3CL1, CCL4, CXCL13, CCL24, CCL3, CXCL10, CCL25, CXCL14, CXCL16, CCL16, XCL1, CXCL8, CCL7, CCL21, CXCL12, PPBP, CCL27, CCL15
Column: v1.xml-Table_1-Systemic_name

Genes (17): CX3CR1, CXCR5, CCR5, CCR3, CXCR2, CCR1, XCR1, CXCR4, CCR4, CCR7, CCR10, CCR2, CXCR6, CCR8, CCR9, CCR6, CXCR3
Column: v1.xml-Table_1-Chemokine_receptor

Paper: PMC2745180
